Gene lists read by software from the paper's tables and supplementary files (Rummagene). Names were converted to human gene symbols, whatever the organism studied; row order is not kept.

Genes (1238): RAB7A, RNPEP, NCEH1, RAP1B, HSPA4L, ARPP19, RTRAF, MCM5, EZR, UBE2V1, ACTN4, AGPS, PODXL, RBX1, UQCRB, BTF3, RALA, RPL23, CYB5B, PSMA1, SACM1L, LDHB, PTMA, EEF1B2, TPD52, SMC2, REEP5, RPS3A, GRN, CIAPIN1, CDK4, GALNT7, GPI, SPCS2, DDX6, RPS21, ATP5PD, RCN1, PSMC5, HSPA5, CPNE1, TCEA1, NOLC1, DRG2, NSDHL, TRIM28, RRBP1, TMX2, RPS19, FKBP2, NSUN2, GOT2, DBI, HYOU1, EIF4A3, AP3B1, TOMM5, MCM2, MRPS27, VCL, NCAPD2, SERPINB5, PSMD5, MRPS9, CKB, RAB5C, ERP44, FSCN1, FARSB, CYRIB, RPS20, STT3B, SLC43A3, RPL27, ANXA11, OGDH, G3BP1, HSPA9, MTHFD1, PCNP, ADK, SAMM50, PSMB5, BCCIP, OAT, NUP93, PALLD, YBX1, NAP1L4, EIF4E, RPL23A, DNAJA2, SRP9, PSMB6, ANP32A, TOMM20, UGGT1, TM9SF4, ADAR, ALDH5A1, CD46, HSP90B1, VAPB, SLC25A11, SLC25A3, YWHAB, NONO, SNRPD2, SEC61B, COPA, VTN, CNPY2, OXSR1, PRDX6, TIMM50, HMGB2, PMPCB, RPL18A, TRAP1, ATP5MG, CARS2, TMSB10, RAN, LMAN2, ATP5MF, ATP1A1, SMC4, DNAJB1, CPSF7, ALDH3A2, ITGAV, LASP1, SLIRP, PLA2G4A, NME1, RPL14, P4HB, GART, HCFC1, DAG1, TMOD3, CPS1, AP2B1, NUTF2, PSMD14, SRM, CROCC, TOMM22, PSMD4, SMC1A, PC, PYM1, KRT17, SSR4, CUL4A, PDHA1, ATP5PB, PGM1, ABCD3, CSE1L, MAT2B, YIPF5, GAPDH, RAD23A, COX6C, TPM2, RFC2, RPS8, GGCT, ASS1, HUWE1, PSME3, NDUFA5, AP3M1, ARID5A, PHB1, ARL6IP5, SURF4, SRI, HADHB, EEF1D, HNRNPH1, GPS1, PFAS, MRPL19, NHERF1, SHMT2, TXNDC5, NACA, RPL35, GDI2, EIF3J, SPR, TMED10, TMED2, YWHAH, VARS1, DDX17, WBP11, ILF3, LMNB1, SYAP1, SRPRB, S100A13, TBC1D32, SF3B3, EEF1E1, DNAJC7, PSMB4, VAT1, SNRPA1, SUPT16H, TXNL1, CLPX, KRT6A, RPS3, SDHB, CAPG, CPT1A, TCOF1, RPL28, TXN, SSRP1, PSMB7, MAP4, KIF5B, NPM1, PPM1G, CAP1, RPL37A, MCM7, JUP, RPL38, SRSF7, SNRPB2, MDH2, EDF1, RPS18, KRT16, DARS1, ATP5PO, TFRC, SEC22B, SCARB2, KARS1, SQOR, RPL13, SUMF2, SUCLG1, DAZAP1, ACADVL, TSR1, PSMA5, CD109, S100A6, PSMD1, NUDC, SRP72, SQSTM1, RPS2, FLG2, RRAS2, PPIA, PTGES2, SLC25A13, XPO1, MYO1C, RPL32, TMEM33, PA2G4, TAGLN2, TRIM25, COPB1, DENR, EEF1G, KPNA4, CDC5L, ADSS2, WARS1, NUP155, GSS, FDPS, TMA7, EWSR1, PAK2, MCM3, LRRC59, RPSA, KHDRBS1, VASP, YWHAQ, SH3GL1, PYCR1, POLDIP2, HSPD1, STEAP4, ALDOC, ACAA2, UBE2N, HSD17B11, ALYREF, CBX3, ABCE1, EEA1, RAB10, ARPC1B, YBX3, TPD52L2, UBAP2L, HSPH1, ATOX1, FHL2, PGP, ECPAS, RPLP1, PGK1, PFDN6, EHD1, CMPK1, RPS15, IKBIP, ILK, NQO1, LTA4H, COPS8, LRPPRC, VAPA, TUFM, MTHFD1L, RPL15, DNASE2, CMBL, RPS16, EIF3L, SERPINB6, SELENBP1, CTSZ, PRKAR2A, MIF, SCARB1, FERMT2, CUL4B, EPRS1, GOT1, MYBBP1A, H4C1, RPS25, GNG12, UBA3, HSPA4, CLTB, SLC25A1, RPL24, PDIA3, COPS2, HNRNPC, PAPSS2, CD44, KRT10, MRRF, ADH5, RHEB, EIF3G, ERH, SEC31A, CCT4, SMS, RPS12, ANXA7, FOLR1, CDK1, RPL9, HNRNPDL, JAGN1, EIF5B, SRSF6, BLM, PSMD6, PFN1, SPCS3, NAMPT, RPN2, FLII, DDOST, ETFB, CHMP2A, NNT, ACTN1, OLA1, EIF2S2, CAVIN1, UBLCP1, EIF3D, TPI1, ATP1B1, S100P, YARS1, PTRHD1, EIF2S1, NDUFB10, PDXK, ACO2, GANAB, SLC1A5, PARK7, PMPCA, RPL35A, TRA2B, PAM16, BUB3, MGST1, SERPINH1, NPC2, TARDBP, HNRNPL, COPS4, IL18, PGLS, VDAC1, DSG1, FUBP1, BSG, UBA2, FAF2, PHB2, GOLGB1, RPL11, COPS5, CYCS, TSN, CSTB, ACTR3, PSMC1, HDGF, FH, DHX9, PPA1, COX5A, ACO1, EPHX1, NPTN, ADSL, UBE2K, CAPZA1, PKN2, TBCB, RPL31, RAB13, MYH9, ILF2, EMC1, AP1B1, PPP1CB, ESYT1, PRMT1, UBE2M, SLC30A1, SRSF11, IDH1, RPL17, SCP2, UQCRC1, EMC2, CSDE1, ELOB, VPS26A, PGAM1, IPO5, UGDH, DNM1L, EIF5, PDHB, RPL29, ICAM1, XRCC6, PSAT1, PSMD12, KRT5, CLPTM1, HTATIP2, RPS23, NUCLEOLIN, AHNAK2, PLEC, LMNA, TMPO, ATP5IF1, FAHD1, PABPC1, CARS1, PFKP, PRMT5, GTF2I, DCTN2, S100A11, NAP1L1, CTSA, HLA-A, SARNP, CRTAP, PDLIM5, COPB2, ELAVL1, PRSS21, GLRX3, SCAMP3, MESD, KHSRP, MRPL11, GLO1, TGOLN2, TPM4, CAPN2, GPD2, USP14, PRKCSH, STUB1, PHGDH, MYDGF, CANX, RPLP2, KRT18, CALML5, AFG3L2, SNRNP70, EIF3H, C12orf57, CSRP1, CUL1, PSMD3, COMT, SNCG, NAPA, PDCD6IP, COX5B, MANF, TUBA4A, ANP32E, H1-5, RACK1, APRT, AP3D1, CIRBP, OXCT1, RPL4, MARCKS, DSG2, CCT6A, IPO7, GLS, BST2, TARS1, SERPINB1, PSMD13, ACTR2, AKR1B1, HNRNPM, PAFAH1B1, COXFA4, SDCBP, CCT3, BASP1, STOML2, PRPF8, RPS4X, ANXA1, SF3A3, CD55, LSM5, PFDN5, KPNA2, CISD2, TSNAX, DSTN, SUB1, PRDX1, SLC16A3, EGFR, LARP1, TALDO1, ERMP1, SRSF3, MAPRE1, PCNA, PAICS, SF3A1, APEH, CTSD, DNMT1, ATP5F1D, RPL6, AARS1, DDB1, CDSN, AHNAK, G3BP2, CAPZB, AP2M1, PPA2, USP5, HMOX1, SNRPA, H1-2, ACSL4, PSME2, XPO5, TES, RPS11, ACADM, ECI2, GSTK1, PSMA6, CLIC4, RBM8A, SF3B2, CD9, CACYBP, MATR3, DNAJC19, CDV3, RRM1, ECHS1, EIF3F, KTN1, IQGAP1, PRDX2, MCTS1, LMAN1, PON2, DEK, ACBD3, RECQL, S100A16, SSB, CUTA, ETFA, BANF1, UBE2L3, SYPL1, VPS35, RTCB, CTNNA1, SNRPD3, HINT2, PDCD5, ACOT9, NME2, CTSB, ZRANB2, RPL30, HMGN3, PTGES3, VDAC2, PABPC4, FASTKD4, GTF2F1, LONP1, YWHAZ, ZYX, CHORDC1, AK2, COLGALT1, NUDT21, SKP1, HSPA8, PTMS, MTDH, SFPQ, ITGA3, ATXN2L, NMT1, ALDH9A1, RAB18, ATP5F1A, CLTC, MSH2, TIMM13, SERBP1, ATL3, TMX1, CDC37, TLN1, ATP1B3, AHCYL1, LARS1, MAT2A, RPS14, THOP1, RPS24, ZC3HAV1, AHSA1, EIF3E, SH3BGRL3, PSMA2, GDA, HCCS, SFXN1, COA4, HMGN2, PNP, SLC2A1, HIBADH, SEC61A1, LGALS1, KRT9, SRP68, KPNB1, PARP1, HNRNPK, PDIA6, FKBP10, MTCH2, HARS1, RPL34, U2AF1, PEBP1, NASP, BLMH, TUBA1C, TCERG1, ABCF1, PGRMC1, EIF4G2, COX6B1, CAPNS1, DSP, RNH1, SBDS, PLIN3, ZMPSTE24, ERGIC1, CCT7, SF3B1, RPN1, PRDX3, BAG3, FLOT1, VDAC3, NNMT, DCD, CDC42, PSAP, VPS29, MS4A14, SUGT1, TMED4, PFKL, SYNE1, SUCLG2, EIF2A, SH3BGRL, DDX5, EIF4B, MRPL49, EIF6, CISD1, PRDX5, RUVBL1, CAT, PRKDC, RCC2, SLC25A5, CCDC124, RTN4, GSTM3, HRNR, NAA15, CYC1, ANXA3, TBCA, U2AF2, CFL1, ARF4, NUCKS1, ACLY, DPYSL5, CCDC47, LARP4, RAB1A, RHOA, KLC1, ATP5F1B, CBS, IGF2R, HM13, GFPT2, CALR, RDX, DNAJC8, UPF1, CD59, COPZ1, BPNT1, MBOAT7, PPID, DLD, DLST, MT-CO2, RAD23B, GNL3, TMED9, TPT1, EIF3M, RPL7A, TOMM40, PDCD6, RSU1, TXNRD1, RARS1, GGH, HDAC2, NFS1, C19orf33, AHCY, CAPRIN1, MCAM, TM9SF3, ARHGDIA, IMPDH2, ARCN1, GLOD4, NAXE, PGAM5, GNB4, SDHA, TMEM109, DNAJA1, IARS2, SPTBN1, RAB14, MRPL12, SPTAN1, ATP2A2, TPR, TXNDC12, SND1, SPTBN4, ALB, RPL27A, TOP1, BAG1, RBM39, HACL2, SLC16A1, KRT7, CTTN, SYNCRIP, EIF3K, MTCH1, SNRPE, TTLL11, MYL6, DLAT, UBA1, SLC3A2, RBM25, NDUFS1, PDLIM1, HSPB1, AK1, RAB8A, METAP2, FKBP4, ECI1, RUVBL2, MTAP, RPS7, ITGA1, FUS, SRRM2, GLG1, NSF, M6PR, APOA1, CCDC51, SEC13, PSMC4, LUC7L3, ALDOA, ANP32B, MSN, GNAS, DAD1, RBBP7, OCIAD1, CKAP5, BLVRA, ALDH7A1, PPIF, DYNC1I2, ATIC, POR, HSDL2, PSMB1, TFG, GBA1, RPS28, B2M, ATAD3A, CCAR1, H1-10, FLNB, HADH, EIF3A, VBP1, PLS3, GNS, GMPPB, SLC7A5, TSLIG3B, PSMD2, PSMC3, INF2, HNRNPR, ETF1, TOMM70, PUF60, RBM12, FARSA, SRRM1, CAST, HNRNPUL1, NCAPG, PFDN2, UQCRC2, NDUFB5, NUCB1, TNPO1, SOD1, ESD, BRI3BP, BCAP31, BLVRB, HACD3, SEC24C, TIMCC, ERP29, FIS1, SLC35B2, SGTA, CALU, DPYSL2, VIM, CCT5, TIMM8B, BAG2, AHSG, LIMA1, HADHA, EEF2, ANXA4, MIA3, EIF3B, CTPS1, DHX15, TMEM106B, EIF4G1, PKM, SOAT1, G6PD, PSMC2, HNRNPU, LGALS3BP, HSD17B4, STIP1, NUDT5, COTL1, TKFC, LPCAT1, TUBB, CCT8, RPS10, EMD, NARS1, COX7C, MCM6, RPL13A, EPPK1, VTA1, NDUFS2, MGST3, PRKAR1A, COX4I1, PPP2R1A, KRT14, NQO2, FLOT2, RPS17, PTTG1IP, RAB11B, GMPS, RFC4, FAM162A, DDX21, RPL22, TRMT10C, EIF3I, CD151, KRT1, PRPS1, SRP14, ABCF2, NUCB2, NDUFS3, CKAP4, TMEM43, RPL7, NPEPPS, HSPE1, ANXA6, LAMP2, DYNC1H1, ACAT1, AIMP2, ALDH18A1, ATP5PF, PTBP1, COPG1, UBE2I, ASPH, CHCHD3, CBR1, RANBP1, GRSF1, VCP, DHRS7, PSMB3, SSBP1, RAD50, SKIC8, DHX30, MCU, FKBP3, FASN, PSMD11, SLC25A24, MT-ATP8, LGALS3, PFKM, PGD, GCN1, GSTO1, AIMP1, ATXN10, TIMM44, TRIP13, GALNT2, COX7A2, TM9SF2, RPS15A, DCTN1, SLC25A10, CAND1, SRRT, RPL18, IDE, SYNGR2, APEX1, PDIA4, PFDN1, LANCL1, GRPEL1, H2AX, ATP6V1A, EBNA1BP2, SFN, NDUFB11, KRT8, STRAP, CLPP, SNRNP200, S100A10, GET3, CCT2, AIFM1, RPA1, XRCC5, S100A4, ASNS, RPL21, IMMT, TSFM, TUBB6, TMCO1, ECH1, SF3B4, PLPP2, RPL8, HEBP1, DDX46, WDR1, MAGED2, EIF4A1, JPT1, YARS2, CS, MTA2, HPRT1, LRRFIP1, SUMO2, PRPF40A, PIR, GNB2, PSMA4, ACOT13, IDH3A, PCBP1, HNRNPA2B1, API5, DPM1, NAT10, HINT1, ARPC2, ARPC4, TMSB4X, LYPD3, COPS3, L1CAM, PNPT1, RPL12, ARPC5, PRPF19, KRT2, RPL3, PEPD, PTPN1, ANXA5, MSH6, SAE1, SRSF1, RAB1B, LETM1, TRIR, UFC1, TWF1, PCYOX1, ACOX1, UAP1, NANS, HNRNPA0, HAT1, PDAP1, HNRNPD, P4HA1, CD63, ACSL3, KYNU, NDUFA9, RPL19, NCLN, HBA1, MCM4, SCO1, PPP5C, IPO9, DDX1, FKBP1A, LRPAP1, HMGA1, PPIB, RPS13, ITGB1, HPD, PDCD4, SLC38A2, MDH1, BZW1, RANGAP1, CYB5R3, HNRNPAB, RPL36, NIBAN2, DUT, TCP1, CHMP4B, YWHAG, TPM3, SCAMP2, SNX3, CALD1, RPS6, PSME1, PRRC2C, IARS1, BZW2, APMAP, RPL10A, HSD17B10, STOM, HPDL, RPS9, HSP90AB1, ARL1, PSMA7, HAS3, RPL5, UBE2V2, PLP2, PTGR1, CLIC1, HDLBP, HSP90AA1, DYNC1LI1, CLTA, SSR1, TMED7, CAD, EBP, FLNA, LDHA, EFTUD2, GFPT1, ENO1, YWHAE, ATP5F1C, DNAJB11, HMGB1, ACTB, STMN1, PSMC6, RPS5, SEC63, UGP2, TKT, LAMP1, FEN1, HNRNPF, SSR3, PSMA3, GCLM, CPSF6, HEXB, TOR1AIP1, MYOF, CNN2, C1QBP, SNRPD1, ENAH
Column: mmc1.xlsx-proteinGroups-2-Gene_names

Paper: PMC11214987
